Gene lists read by software from the paper's tables and supplementary files (Rummagene). Names were converted to human gene symbols, whatever the organism studied; row order is not kept.

Genes (46): CRACD, SLITRK5, JUNB, G0S2, NR3C2, PCDH10, KIF26A, HLA-B, IFI27, ADAMTS15, SPTLC3, EPHX4, TRIM58, PABPC4L, PDGFB, SOCS3, HOXC10, SYPL2, SRGN, TMEM132B, STOX2, ACADL, SDR42E1, SARDH, EGR1, APOBEC4, FOS, PCP4, GATM, PTGIS, ZNF281, HEMK2, NUAK2, RASGRP2, COL9A3, ZMAT4, PRCD, TNFRSF19, PKNOX2, HOXC11, CDH18, PITX1, SGCA, CRIP3, APOL1, FOSB
Column: 439_2023_2608_MOESM1_ESM.xlsx-Table_S2_RNAseqDEGS_Fibro-hgnc_id; 439_2023_2608_MOESM1_ESM.xlsx-Table_S2_RNAseqDEGS_Fibro-gene_name
Caption: de novo missense change in a highly conserved region of KAT6A (Fig. 1A, Figure **S1**)  Supplementary file1 (XLSX 314 KB)

Genes (240): FNDC3B, RALGPS1, PPP1R3A, ST7, HCN1, TMEM14C, RIT2, SLC4A10, ACSM5, CEP85L, GALNT13, TLR4, PRKCE, RHBDD1, CTSO, OR11H1, MDGA2, STOX2, KIAA1217, ELL, MALRD1, RUNX1, KITLG, LMBRD1, LARGE2, FBLN5, WDR45B, CD96, ICE1, PCDH7, NID2, TENM3, PLEKHG7, LRFN5, HTR2A, PEX5L, BICD1, CTTNBP2NL, ZMAT4, NMUR1, ARID5B, ROBO1, PABPC1, MX2, PDLIM5, MARCOL, IKBKE, SLC27A6, ACER3, CACNA1A, HOXC10, XCR1, LCLAT1, TMX4, EHMT1, BICC1, CAPZA3, CLRN3, LYSMD2, EAF1, NLRC5, HOXC9, CLINT1, FREM2, PC, METTL16, TP63, ST8SIA4, IGFBP3, CP, FOXQ1, GALNT16, RALYL, BRINP3, ETV1, WDR27, ALDH16A1, ACAP2, TMEM140, ZNF227, AP4S1, ANGPT2, PPFIBP2, RAP2B, ADAMTS3, TRPM6, CDH19, EIF4H, ARAP2, TXLNB, SCARA5, ARL3, ADCY7, PMAIP1, WNT11, IL34, MYH9, KCNJ3, CRISPLD1, EPAS1, SIPA1L3, PTPRD, TPGS2, NMNAT2, CDK14, ANO3, ANXA9, RGS17, HSD17B2, CNBD1, CMTM4, CHST15, RGS18, METTL4, ARRDC3, SPATS2L, NANOS1, SKOR2, ABHD17C, RSPO3, LCE6A, PKD1L2, C4orf33, OPRM1, RBM19, PTPN1, APOL6, MMP13, DUSP7, NBEAL1, CDH2, PLXNA2, MSR1, MARCHF8, ITM2B, MAPK9, NR3C2, SLC16A9, ZC3H11D, GRIK2, NNMT, RNF150, IL1R1, CNTN4, CDH18, SERTAD2, GSN, KCTD16, SLITRK5, PABPC4L, TLL1, PCLO, KMT2C, DIO2, CLDN24, TMEM138, NRBF2, BCHE, ATAD3B, STMN2, LRRC4C, TGFBR2, PTGIS, LCORL, TRPS1, CTR9, MPHOSPH6, AIM2, THBS1, LUZP2, SLC2A13, DSG2, GFRA2, SORCS1, CYP2A6, PCP4, TAFA5, FN1, MINAR2, ZC3HAV1, USP35, TRAK1, HOXC11, FASLG, CTNNB1, ATXN1, CDK7, PRKG1, SH3PXD2A, MGAT4C, PMP22, GOLT1A, CHI3L1, CYRIA, FOXK1, HACE1, RIOK1, PTPRE, RASSF4, PIK3CB, TBX5, SYT14, KCTD3, FAT3, COL25A1, ANKRD20A1, PLD1, RAB30, LSM3, IMMP2L, PCDH10, APPL2, TSKU, ADAM2, BCAS1, IGSF5, EPHX1, SPOCK3, MSH6, NCK2, MARCHF1, WDR81, NGEF, ANXA5, PLCL1, RSPO4, RPRM, SP9, CCR7, ENPP2, PDLIM3, CRISPLD2, DENND2B, ADAMTS12, ANKRD33B, LRRN2, DERL1, OSBPL11, NRSN1, SLC9A4
Column: 439_2023_2608_MOESM1_ESM.xlsx-TableS4_ATACseq_DEGPEAKS-Nearest_Ensembl
Caption: de novo missense change in a highly conserved region of KAT6A (Fig. 1A, Figure **S1**)  Supplementary file1 (XLSX 314 KB)

Genes (240): GALNT13, ARRDC3, SERTAD2, RALYL, FN1, FOXQ1, RIOK1, MMP13, CRISPLD1, MAPK9, RSPO3, FNDC3B, NLRC5, TLR4, KITLG, WDR45B, STMN2, ADAM2, STOX2, RAB30, IGSF5, PABPC1, RIT2, DSG2, METTL16, LSM3, ANO3, CDH2, SORCS1, PMAIP1, EIF4H, PCP4, PLCL1, ADCY7, ACER3, CDK14, ELL, CHI3L1, PEX5L, FASLG, SH3PXD2A, ICE1, CDH18, CHST15, TLL1, DEFB109B, ANKRD33B, PC, HCN1, NCK2, PMP22, PABPC4L, HOXC11, PLXNA2, SLC27A6, LRRN2, PDLIM5, TXLNB, CACNA1A, FAT3, TSKU, ARL3, LRRC4C, RASSF4, ZC3HAV1, BICC1, ANXA5, PLD1, ALDH16A1, NBEAL1, CNTN4, TMEM14C, CYP2A6, RHBDD1, HOXC10, ADAMTS12, PPP1R3A, TAFA5, CLDN24, HSD17B2, SLITRK5, RUNX1, NR3C2, THBS1, EPHX1, TENM3, DUSP7, PCDH10, PTPN1, TRPS1, ZFHX3, CMTM4, HTR2A, CTSO, CCR7, GSN, MARCOL, TP63, RSPO4, CD96, BCAS1, PDLIM3, TPGS2, ST7, IKBKE, IL1R1, GFRA2, SLC16A9, KIAA1217, ATAD3B, TGFBR2, GOLT1A, CTR9, RBM19, FOXK1, NMUR1, FBLN5, ATXN1, KCNJ3, LYSMD2, ACAP2, KCTD3, HACE1, ZMAT4, CDK7, ST8SIA4, LARGE2, GALNT16, EHMT1, PRKG1, RGS17, ADAMTS3, CEP85L, SLC2A13, FREM2, LUZP2, HOXC9, OPRM1, SYT14, NRBF2, WDR27, ZNF227, SPOCK3, CTTNBP2NL, MYH9, PTGIS, COL25A1, PCLO, ETV1, PTPRE, NMNAT2, PIK3CB, PKD1L2, AIM2, KCTD16, LCLAT1, IMMP2L, XCR1, OR11H1, BICD1, MDGA2, CDH19, DIO2, DERL1, SIPA1L3, PTPRD, APOL6, ITM2B, WDR81, MGAT4C, RPRM, CNBD1, MALRD1, EPAS1, RNF150, PCDH7, LCORL, TBX5, SCARA5, SKOR2, ANGPT2, TMEM138, IL34, TMEM140, MSH6, CTNNB1, RGS18, LRFN5, LCE6A, ANKRD20A1, MX2, KMT2C, IGFBP3, MINAR2, LMBRD1, NID2, RALGPS1, ARAP2, NNMT, NRSN1, ZC3H11D, ARID5B, NGEF, CLINT1, AP4S1, ABHD17C, APPL2, WNT11, TMX4, TRAK1, CYRIA, CRISPLD2, SPATS2L, MSR1, SLC9A4, ANXA9, GRIK2, BCHE, BRINP3, SP9, C4orf33, ROBO1, CAPZA3, MPHOSPH6, RAP2B, EAF1, SLC4A10, PRKCE, DENND2B, PLEKHG7, METTL4, ACSM5, USP35, OSBPL11, ENPP2, CP, PPFIBP2, CLRN3, TRPM6, NANOS1
Column: 439_2023_2608_MOESM1_ESM.xlsx-TableS4_ATACseq_DEGPEAKS-Gene_Name
Caption: de novo missense change in a highly conserved region of KAT6A (Fig. 1A, Figure **S1**)  Supplementary file1 (XLSX 314 KB)

Genes (18): SOCS2, ID3, NR4A1, PSD3, FSTL3, TMEM270, FAM20A, MFAP5, KLF10, HSPB7, ELN, ADAMTS14, TNFRSF11B, HES1, SCGB1C2, ADAMTS12, COL16A1, CLEC12A
Column: 439_2023_2608_MOESM1_ESM.xlsx-TableS6_sigpeaks9ac-Nearest_Ensembl; 439_2023_2608_MOESM1_ESM.xlsx-TableS6_sigpeaks9ac-Gene_Name
Caption: de novo missense change in a highly conserved region of KAT6A (Fig. 1A, Figure **S1**)  Supplementary file1 (XLSX 314 KB)

Genes (257): UBASH3B, SLC20A2, PROC, CCN6, SGIP1, FBXO32, MYH9, ADH1C, EBF3, CCIN, ZNF365, DNAH17, SSPN, SLC7A11, SPDYE1, MOCS3, MTFP1, ACKR4, STK24, SPCS3, DDX10, ZBTB40, FOSB, TMEM144, CTAGE1, KCTD10, BLOC1S2, APCS, PDGFD, TANK, TFAP2C, MEF2A, TNFRSF19, ZFP64, COL23A1, XYLT1, CYP24A1, MFGE8, TNS1, TRIB1, PTGR3, FMO1, UBE4B, ADH1A, SH3PXD2A, LPCAT2, SCAND1, ABCA6, PCP4, STON2, P4HA2, AZIN2, TBX5, RASA4B, UQCC1, NAB2, METTL24, TCF7, GJD2, SHISAL1, RBM28, PMEPA1, MYH13, DOT1L, KRT39, ANXA8L1, ABHD2, STARD5, RSU1, GADD45B, ZMIZ1, SPARC, DEPDC7, BMF, FST, HRH1, PPIF, OPCML, ALG1L2, CDCP1, SMAD6, PLD6, DCK, FGFRL1, POSTN, N4BP3, IGFBP3, DLEU7, TMEM270, LTBP1, HABP2, TMEM140, SMG9, C2CD2, OAS2, PODXL, NPAS1, MN1, SACS, TSPAN2, MMP8, MYEOV, CYP1B1, GOLGA8F, VCAN, CARD10, MMP1, RFPL4B, HES1, PSD3, NT5C2, EFR3B, ACTC1, UBL3, SIRPA, TP63, LEPROT, LPXN, CAMKK1, ARK2C, SERPINE1, TLR4, SLC26A7, NEK10, ID1, ENPP2, STARD10, UBE2U, RFK, DLX2, COL6A3, KDM6B, PTP4A3, ERCC1, VPS53, LIPC, CACNB4, ORM1, CES4A, LIMK1, GTF2IRD1, THUMPD2, ANXA8, AP5Z1, SIPA1L1, TAS2R50, SLC47A2, PMAIP1, PKNOX2, MAB21L1, TBX18, PTPN14, ATOH8, MPRIP, CLDN14, TUT7, OLFM2, ZNF436, EHBP1, STIL, KCNE2, MAD1L1, BHLHA15, LIF, SC5D, CCZ1B, TOM1, DGKI, NEDD9, COL5A1, HTR2A, HOXC10, MAP3K4, CGB8, XDH, ADAMTS14, HOXC9, TRMT11, SMAD3, HSPB1, DENND3, GPR68, ELN, MYLIP, CLEC12A, ITGB6, HOXC11, NPTX1, SORCS2, SERTAD2, TBC1D2, NAB1, THBS2, NOC2L, TOR1B, UTP25, TNXB, RICTOR, HSPB7, CLEC2A, SLC25A51, PPP1R12B, KIAA1549L, APBB1IP, LRRC2, ADH7, CORO2B, KCNK9, HNMT, RUNX1, MNT, SAMD11, SGCD, CLCA2, NAV1, PARVB, TRIO, YKT6, FAM25C, COL16A1, ADAMTS12, GPAM, CDH2, GAS7, BNC1, INSC, TRH, TBC1D21, ATL2, BMP1, PAMR1, SEPTIN9, PADI3, F2, CENPP, GPR183, NFIL3, HIF1A, LRIG1, GPR18, NTRK2, GALNT5, CLDN24, TBX3, ADH6, SPATA13, GABBR2, CPT2, FSTL3, SMCO4, PMFBP1, OSBPL3, EMB, ARL8B, GRIK4, VAPA, COL8A1
Column: 439_2023_2608_MOESM1_ESM.xlsx-TableS8_sigPeaks23ac-Nearest_Ensembl
Caption: de novo missense change in a highly conserved region of KAT6A (Fig. 1A, Figure **S1**)  Supplementary file1 (XLSX 314 KB)

Genes (255): TMEM140, LPCAT2, MAP3K4, GRIK4, GAS7, POSTN, EMB, RICTOR, CGB8, TBC1D2, ZMIZ1, TMEM144, SMAD3, TRIB1, BMF, PAMR1, STIL, NAV1, SLC25A51, STK24, CLDN14, ADH6, TBX18, FMO1, PMEPA1, ADAMTS14, LEPROT, GPR183, MAB21L1, CPT2, CACNB4, MNT, HTR2A, TRIO, SHISAL1, ANXA8L1, PADI3, PTP4A3, TSPAN2, APCS, NT5C2, MYEOV, CCZ1B, ATL2, PCP4, LIF, SLC47A2, COL5A1, SLC20A2, HES1, AZIN2, PLD6, P4HA2, SPARC, ACTC1, PROC, ACKR4, MMP1, RFPL4B, SPDYE1, PPIF, MEF2A, PTGR3, BHLHA15, ADH1A, BLOC1S2, METTL24, LTBP1, DCK, CLEC2A, SERTAD2, SLC26A7, SACS, TOR1B, CYP1B1, EBF3, HSPB7, LIPC, NEDD9, AP5Z1, KRT39, ARL8B, FAM25C, CAMKK1, CORO2B, HOXC11, LRIG1, CDH2, UBL3, FOSB, ALG1L2, TNS1, SORCS2, SCAND1, UBE4B, ID1, TRMT11, GALNT5, CYP24A1, XDH, CCN6, DDX10, VAPA, ORM1, FST, PARVB, DENND3, ABHD2, STARD10, MAD1L1, GPR68, UQCC1, TANK, TAS2R50, MMP8, TCF7, PDGFD, ENPP2, SIPA1L1, IGFBP3, OSBPL3, ELN, DGKI, INSC, ABCA6, SPATA13, ZNF365, PPP1R12B, FBXO32, LPXN, STON2, UBE2U, ZFP64, SSPN, DEPDC7, DOT1L, MYH9, KCNE2, SMCO4, HSPB1, STARD5, OLFM2, SERPINE1, VPS53, ITGB6, TMEM270, SGCD, XYLT1, RASA4B, ADH7, SH3PXD2A, F2, BNC1, ARK2C, UTP25, SMG9, GOLGA8F, ADAMTS12, KDM6B, CTAGE1, HABP2, EFR3B, ANXA8, SGIP1, ZBTB40, ATOH8, TNXB, COL6A3, TBX3, GABBR2, BMP1, EHBP1, SPCS3, NFIL3, KCNK9, TRH, OPCML, GPR18, ERCC1, PTPN14, THBS2, TLR4, LRRC2, PMFBP1, C2CD2, NTRK2, SC5D, NPAS1, NAB1, SAMD11, COL23A1, NOC2L, HIF1A, N4BP3, MYH13, RFK, DLX2, TBX5, TNFRSF19, MTFP1, FSTL3, COL16A1, RSU1, DNAH17, PSD3, TBC1D21, SLC7A11, PMAIP1, NEK10, PKNOX2, UBASH3B, TP63, TOM1, GPAM, CLEC12A, CARD10, MFGE8, ZNF436, LIMK1, THUMPD2, TUT7, HRH1, CCIN, YKT6, HOXC9, NAB2, NPTX1, MOCS3, RBM28, HOXC10, SMAD6, GJD2, PODXL, TFAP2C, APBB1IP, MN1, CES4A, ADH1C, VCAN, MPRIP, HNMT, SEPTIN9, GTF2IRD1, KIAA1549L, CDCP1, MYLIP, FGFRL1, SIRPA, KCTD10, CLCA2, COL8A1, CENPP, GADD45B, OAS2, CLDN24
Column: 439_2023_2608_MOESM1_ESM.xlsx-TableS8_sigPeaks23ac-Gene_Name
Caption: de novo missense change in a highly conserved region of KAT6A (Fig. 1A, Figure **S1**)  Supplementary file1 (XLSX 314 KB)

Paper: PMC10676314
